Paper: PMC11828935
Gene lists read by software from the paper's tables and supplementary files (Rummagene). Names were converted to human gene symbols, whatever the organism studied; row order is not kept.

Column: 42003_2025_7698_MOESM3_ESM.xlsx-Supplementary_Data_4-Unnamed_1
Genes (548): TEC, PALM, EBAG9, ACRV1, RNGTT, SPEF1, EPHA4, CAPG, GLTP, NCR3, LCN8, TDP1, NDUFB11, SMARCC1, MDH2, MECP2, MSRB3, GLIPR1, EIF4E, DLL4, WFDC10A, NANOG, TNFRSF18, SOSTDC1, VASP, ELAPOR1, UQCRB, ERAP2, PGLYRP3, PSME3, HCK, HSD11B1, U2AF2, PRR16, PRNP, IL22, MET, CSF2RA, CDK2AP2, SFXN5, GAN, SLC6A9, B4GALT3, SCO1, IFNA14, TOMM20L, NDE1, BMP3, TOR1AIP2, PSG8, BIRC3, HJV, SPOP, EIF4EBP3, LILRB3, KRT7, CD74, RAB11A, IL24, SAA1, IFNA6, WNT11, NGRN, SEC61G, HERC4, OIT3, TSPEAR, PFDN1, PRXL2A, COLGALT2, DEFB107A, KIR3DL2, RBM46, ADAM30, GPR107, LRP10, NECTIN3, NTF4, KLK5, AOC2, PSG2, KLF4, DEFB129, PLA2G12B, CGA, CCDC90B, NRAS, UTS2, HIPK3, IL18BP, AGAP3, IK, PIK3CG, CLSTN3, STIM1, AIDA, NR1D1, RANBP3, BMX, CNDP2, FJX1, IL1RAPL2, PARP11, TMPRSS11A, TENM2, CNGA2, ENOX2, NPS, ITM2C, SGTB, MAZ, SSB, POLR2K, LY86, NRG3, YARS1, MDM2, POLI, RAB7B, SLTM, CLGN, MRPL34, APCDD1, GAS7, PHEX, VSIG10, TPRKB, EVL, VAMP7, SERPINI2, PSMA4, FRRS1L, IRF1, TIMELESS, VWF, SERPINA6, AZU1, RCN1, KRT72, ANGPTL8, WBP2, HSD17B7, FBL, NEO1, GHDC, CFHR3, CLCA1, SYTL1, STMP1, ZNF41, EPHA1, DSC3, ZNF382, OTUB2, EDN1, EYS, ZNF34, ARHGEF7, PCDHGB1, CISD2, CDKN3, CTCF, GABBR2, USP14, TLR1, GCK, CLEC4M, PGRMC2, DIDO1, MVD, TNNT2, OPTC, DIRAS3, COPE, DYNLRB2, COL11A2, IFNL1, AK5, NLGN3, PUS1, FGL2, DEFB103A, NLRP4, FGF12, UGT1A8, C1orf115, PPP1CC, PDE1A, SCMH1, DEFB128, TSN, LHCGR, ENTPD2, PLPP4, KLHL12, CBS, RGS19, PRIM1, PCDHGA10, RABIF, KMT2D, EFNA2, CCNA2, PATE1, TXNDC11, KIR3DL3, NATD1, SYNCRIP, SCIMP, ARL14, LIMA1, SRC, BMPR1B, LAP3, CHIA, RAN, CFP, KEAP1, KIR2DL3, SYT9, FGF1, MAP4K3, PODXL2, EDA, ANAPC7, PDCD4, RAB13, TALDO1, SAA2, PLA2G2E, ZNF415, GSKIP, TYMS, RHEX, JUN, INSL6, FKBP3, CUL9, NDRG1, JAG2, TNF, DNAJC27, GNGT2, FLT3, TIMM21, SYN3, CUTC, CCDC167, ZNF843, BPNT1, BMP8B, EDDM3A, PYDC1, ACP3, MFAP1, TSNARE1, LAT2, BATF3, HARS1, FRK, SNRPD3, LGALS8, FAM171A1, FGF22, ACVR2B, INTS3, DEFB116, TAFA4, NETO1, BRPF1, PF4, GULP1, TMED4, SNN, BCL2L10, IL12B, IL31RA, ORC6, NIPAL4, ARL4D, TPO, CSPG4, TAFA5, FGF20, SORCS1, ANXA7, ACVR2A, PQBP1, SFRP2, PXDNL, LTA, SUGT1, NRTN, CUL4B, LTBP4, ULBP2, GFUS, SAYSD1, MAN1B1, HSD17B1, IRAG2, SCARA3, MEOX2, APOF, MMP20, ARL9, LTA4H, TRABD2A, MRAS, RNF148, TST, ARID3A, MAD2L1, SLIT1, RPLP2, INSIG1, SYT7, NPTN, PEX5, ASH1L, RAPGEF5, DNASE2B, ADCYAP1, FUT2, C5orf63, RAMP1, FZD10, CD70, DIXDC1, NFATC1, ADAM10, CLEC4G, SERF2, DDIT3, LRTM1, ERO1A, NOTCH2, DEFB115, STX3, CD320, CEMIP2, ADPGK, TRAPPC5, JUND, NFATC3, SYT11, HERPUD2, ANXA9, SYT17, DEFB136, DEFB118, LTO1, CYB5R2, MRPL2, PDILT, ANAPC10, IL23R, CEACAM21, SLC14A1, GIMAP6, CARD9, RB1, IL17A, DUSP15, TMEM237, RNASE10, CST2, SH2D1B, CCT5, ZHX3, UBE2D1, ZNF329, SVIP, HECW1, HDGFL2, SGF29, LINGO3, IRF4, WBP1L, RBL1, BRD4, ERAP1, EDDM3B, TBK1, TTC17, CRK, TCL1B, CEACAM4, ABO, TOX3, PTTG1, PTPN13, PAX4, GABBR1, ATP5F1B, MTCP1, ADPRS, POMGNT1, DNAJC4, COL23A1, CCDC51, ST3GAL2, BIRC5, YTHDC1, POLR2F, DHPS, PTH2, GPR26, QKI, DNAJC15, C1orf185, DAO, TSSK2, CRYGS, GCH1, IGSF9B, TFIP11, MRAP, SLC26A7, BARD1, LCTL, DPEP2, DDIT4, HAT1, PLA2G2C, NUTF2, OOSP2, SFTA2, PSMA3, BAMBI, RLN2, DEFB125, ADAM12, MAFG, OLFM4, PTPN2, DEFA5, TNFSF15, EHF, GAGE2D, IFNL2, RAB2B, PDE7A, RORB, SUSD3, SHISAL1, RRAS, ABHD12, ZPBP2, FGF8, TTN, CYTIP, KLRK1, POTEM, RYK, GNS, IFNLR1, PCDHGA12, SPTAN1, GATD3, IL20RA, PVR, VPS28, CA5B, UPK3BL1, BTG2, IL11, FTL, HS3ST1, RTF1, IFNL3, ZNF18, NODAL, COL6A5, PTCHD3, KIR3DS1, WNT10A, COL25A1, TPK1, TGM4, ELL2, ILF2, EIF4EBP1, IFNA7, KAT2A, RMDN3, GP2, C16orf54, GAD1, PAK3, NLRP1, SFN, NDUFA5, ARTN, DCLK3, B3GNT6, CD247, BMP15, PDZD7, UST, SLC30A3, CSNK2A2, CRLF2, GCSH, FGF18, CAP1, CRYAA, CASP2, SELENOM, NRIP3, RPRD1B, RSPO4, TXN, C10orf105, RPS6KA1, C22orf15, MYRF, ZNF23, FOXL2, APOD, YIPF6, PMS2, COA3, ERCC4, BRD2, CCNA1, DGCR6, FNDC5, RIGI, COX6A2, TNMD, CUL1, HSPA1B, ZNF560, IL20, PAIP1, NRGN, GPR37, GDF7, KIF16B, KPNA4, EFCAB14, LIPK, CPN1, LRFN1, FGB, SQSTM1, GJA8

Column: 42003_2025_7698_MOESM3_ESM.xlsx-Supplementary_Data_5-Unnamed_1; 42003_2025_7698_MOESM3_ESM.xlsx-Supplementary_Data_8-Supplementary_Data_8_Druggability_of_proteins_potentially_causally_associated_with_PSA
Genes (7): KIR2DL3, POLR2F, IFNLR1, CLSTN3, NEO1, IL23R, ERAP2

Column: 42003_2025_7698_MOESM3_ESM.xlsx-Supplementary_Data_7-Supplementary_Data_7_Results_of_eQTL-MR_for_PSA
Genes (6): IL23R, NEO1, IFNLR1, KIR2DL3, ERAP2, CLSTN3
